Paper: PMC9171939
Gene lists read by software from the paper's tables and supplementary files (Rummagene). Names were converted to human gene symbols, whatever the organism studied; row order is not kept.

Column: 13287_2022_2908_MOESM1_ESM.docx-1-Genes
Caption: Cells were digested with 0.**1**  Additional file 1. The supplemental information realted to the main text including Table S1–S4 and Figure S1–S6
Genes (14): FBP1, PCK2, PECAM1, POU5F1, CDH5, KDR, G6PC1, PFKM, A4GALT, NANOG, CDKN2A, CD34, PFKFB3, PC
